Paper: PMC5742051
Gene lists read by software from the paper's tables and supplementary files (Rummagene). Names were converted to human gene symbols, whatever the organism studied; row order is not kept.

Column: NIHMS915929-supplement-1.xlsx-Sheet1-ensembl
Caption: least 5 hypermethylated CpGs and ≥10% methylation difference when comparing TKO to WT hESCs (**Supplementary Data Set 1**)
Genes (277): AADACL3 ACRBP ADAM12 ADAMTS9 AGMO AK7 ALPG ALPK2 ALX1 ANKRD1 ANKRD35 APLNR APOA1 ARHGAP4 ARHGEF25 B4GALNT1 BCL2L10 BHMT2 BMP2 BMP4 BTNL9 C12orf56 C1GALT1C1L C1QL4 C1RL C22orf15 CATSPER4 CCDC125 CCKBR CCL28 CCNP CEND1 CFAP300 CFAP95 CGAS CHP2 CHRD CHRNA4 CILP2 CLDN11 CLDN4 CNTFR CNTN2 CNTNAP1 COL15A1 COL16A1 COL3A1 COLEC11 CPXM1 CRISP2 CRYGD CSDC2 CST1 CST6 CTHRC1 CTSF CXCL1 CXCL16 CXCL6 CXCR4 CYTL1 DAZL DENND2D DIO3 DNAJA4 DOCK2 DPEP3 DRC11 DUOX1 DUOX2 DUOXA1 DUSP23 DYNLT5 EBF4 ECM1 EGFLAM EHBP1L1 EID3 ELAVL3 ELMOD1 ELN EMC10 EMP1 ENC1 EOMES EPHA3 EPHA4 EPHB3 FABP7 FAM107A FBXL8 FGF17 FILIP1L FLRT2 FLRT3 FN1 FOXA2 FOXP4 FZD1 FZD2 GAD1 GAD2 GARIN5A GASK1B GATA4 GATA6 GSDMD GSTM1 GSTM5 HAND1 HAPLN1 HAS2 HBE1 HJV HMX1 HOXB13 HOXC13 HSF4 ICAM1 IGF2 IGFBP6 IL7R ITGA8 ITPKA IZUMO2 JAML JPH4 KAZALD1 KCNC1 KCNE5 KDM6B KRT7 LEFTY2 LGALS1 LGR5 LIPE LOXL4 LRRC2 LRRC3B LRRC4B LRRC61 LUM M1AP MAOA MAP3K7CL MEIOB MEX3B MGARP MGST2 MLKL MSX2 MT1H MTMR11 MX1 MX2 MYOZ1 NAALADL1 NAP1L5 NFIX NKAPL NLGN3 NNAT NOL3 NPFFR2 NPPB NR1I2 OLIG2 OR51B5 OTX1 PAH PAX5 PCDH10 PCDH19 PCDH7 PCDHGA11 PCDHGC4 PEAR1 PHETA2 PHOX2A PHYHIP PINLYP PIWIL2 PKP1 PLAGL1 PLXNA2 PMP22 PNCK PON1 POSTN PRAC1 PRAC2 PRDM16 PRPH2 PRSS22 PRSS23 PRTG PSMD5 PTH1R PWWP3B QNG1 RBM46 RBPJL RCN3 REL RGN RGS16 RHBDL1 RHOBTB3 RIBC2 RIPOR3 RNASEL RNF212 RSPO2 SCG5 SCN4B SCNN1B SEC14L4 SELENBP1 SHANK1 SHISA3 SLC13A3 SLC17A9 SLC2A14 SLC30A8 SLC44A4 SLFN13 SLITRK1 SMIM10 SMIM24 SMYD2 SNAI2 SOX10 SOX17 SOX30 SP5 SP6 SPIB SPOCK2 SPON2 SYNE4 SYT5 TBC1D9 TBX15 TBXT TCEAL5 TCEAL7 TCIM TCL1A TDRD1 TLX1 TM4SF1 TNC TNNI3 TOR4A TRADD TTC22 TULP1 UNC5C USP3 WDR76 WLS WNT10B WNT5A ZCCHC12 ZDBF2 ZDHHC19 ZFP3 ZMAT4 ZNF354C ZNF44 ZNF467 ZNF585B ZNF619 ZNF662 ZNF703 ZP3 ZXDA

Column: NIHMS915929-supplement-1.xlsx-Sheet1-hgnc_symbol
Caption: least 5 hypermethylated CpGs and ≥10% methylation difference when comparing TKO to WT hESCs (**Supplementary Data Set 1**)
Genes (278): AADACL3 ACRBP ADAM12 ADAMTS9 AGMO AK7 ALPG ALPK2 ALX1 ANKRD1 ANKRD35 APLNR APOA1 ARHGAP4 ARHGEF25 B4GALNT1 BCL2L10 BHMT2 BMP2 BMP4 BTNL9 C12orf56 C1QL4 C1RL C22orf15 CATSPER4 CCDC125 CCKBR CCL28 CCNP CEND1 CFAP300 CFAP95 CGAS CHP2 CHRD CHRNA4 CILP2 CLDN11 CLDN4 CNTFR CNTN2 CNTNAP1 COL15A1 COL16A1 COL3A1 COLEC11 CPXM1 CRISP2 CRYGD CSDC2 CST1 CST6 CTHRC1 CTSF CXCL1 CXCL16 CXCL6 CXCR4 CYTL1 DAZL DENND2D DIO3 DNAJA4 DOCK2 DPEP3 DRC11 DUOX1 DUOX2 DUOXA1 DUSP23 DYNLT5 EBF4 ECM1 EGFLAM EHBP1L1 EID3 ELAVL3 ELMOD1 ELN EMC10 EMP1 ENC1 EOMES EPHA3 EPHA4 EPHB3 FABP7 FAM107A FBXL8 FGF17 FILIP1L FLRT2 FLRT3 FN1 FOXA2 FOXP4 FZD1 FZD2 GAD1 GAD2 GARIN5A GASK1B GATA4 GATA6 GSDMD GSTM1 GSTM5 HAND1 HAPLN1 HAS2 HBE1 HJV HMX1 HOXB13 HOXC13 HSF4 ICAM1 IGF2 IGFBP6 IL7R ITGA8 ITPKA IZUMO2 JAML JPH4 KAZALD1 KCNC1 KCNE5 KDM6B KRT7 LEFTY2 LGALS1 LGR5 LHX1 LIPE LOXL4 LRRC2 LRRC3B LRRC4B LRRC61 LUM M1AP MAOA MAP3K7CL MEIOB MEX3B MGARP MGST2 MLKL MSX2 MT1H MTMR11 MX1 MX2 MYOZ1 NAALADL1 NAP1L5 NFIX NKAPL NLGN3 NNAT NOL3 NPFFR2 NPPB NR1I2 OLIG2 OTX1 PAH PAX5 PCDH10 PCDH19 PCDH7 PCDHGA11 PCDHGC4 PEAR1 PHETA2 PHOX2A PHYHIP PINLYP PIWIL2 PKP1 PLAGL1 PLXNA2 PMP22 PNCK PON1 POSTN PRAC1 PRAC2 PRDM16 PRDX1 PRPH2 PRSS22 PRSS23 PRTG PSMD5 PTH1R PWWP3B QNG1 RBM46 RBPJL RCN3 REL RGN RGS16 RHBDL1 RHOBTB3 RIBC2 RIPOR3 RNASEL RNF212 RSPO2 SCG5 SCN4B SCNN1B SEC14L4 SELENBP1 SHANK1 SHISA3 SLC13A3 SLC17A9 SLC2A14 SLC30A8 SLC44A4 SLFN13 SLITRK1 SMIM10 SMIM24 SMYD2 SNAI2 SOX10 SOX17 SOX30 SP5 SP6 SPIB SPOCK2 SPON2 SRCIN1 SYNE4 SYT5 TBC1D9 TBX15 TBXT TCEAL5 TCEAL7 TCIM TCL1A TDRD1 TLX1 TM4SF1 TNC TNNI3 TOR4A TRADD TTC22 TULP1 UNC5C USP3 WDR76 WLS WNT10B WNT5A ZCCHC12 ZDBF2 ZDHHC19 ZFP3 ZMAT4 ZNF354C ZNF44 ZNF467 ZNF585B ZNF619 ZNF662 ZNF703 ZP3 ZXDA

Column: NIHMS915929-supplement-3.pdf-2-Genomic_Region
Caption: generate a panel of TET1/2/3 knockout lines in the HUES8 and MEL-1 hESC backgrounds (**Supplementary Tables 1, 2**)
Genes (17): DNMT1 DNMT3A DNMT3B FOXA2 FOXG1 GAPDH GSC LEFTY2 LHX2 NANOG OTX2 PAX6 POU5F1 SOX1 SOX10 SOX17 TBXT
